Paper: PMC12285191
Gene lists read by software from the paper's tables and supplementary files (Rummagene). Names were converted to human gene symbols, whatever the organism studied; row order is not kept.

Column: 13048_2025_1747_MOESM9_ESM.docx-0-Gene
Genes (44): NPY CXCL9 TAP1 TSPAN7 CD163 HIF3A EYA4 C2 CLIP3 JCHAIN MFAP4 IFI27 GZMB RARRES1 CXCL11 HLA-F FBXO17 COL26A1 SLIT3 GRIK5 LTBP4 VSIG4 IGLON5 GPC3 WNT11 FBXO6 PSMB8 CXCL10 GJB1 STAB1 MZB1 CIMAP3 NAPRT CD2 CXCL13 RSPO4 CD3D BATF2 NSG1 IL2RG CD3E PI3 KRT16 PSMB9
